Paper: PMC10241814
Gene lists read by software from the paper's tables and supplementary files (Rummagene). Names were converted to human gene symbols, whatever the organism studied; row order is not kept.

Column: 41416_2023_Article_2265.pdf-4-Unnamed_1
Genes (23): BNIP3, P4HA1, CDK18, ALDOC, FAM162A, ZNF395, ANKRD37, GBE1, ENO2, INSIG2, PRSS53, BHLHE40, DDIT4, NDRG1, SLC2A3, ANG, VLDLR, PPFIA4, MXI1, SLC2A1, PDK1, PFKFB4, BNIP3L

Column: 41416_2023_Article_2265.pdf-4-Unnamed_5; 41416_2023_2265_MOESM3_ESM.docx-4-Gene
Caption: of the 24-gene hypoxia signature was performed in four cohorts of adults with STS: (**1**)  Supplementary Tables
Genes (24): ENO2, PFKFB4, INSIG2, FAM162A, PDK1, PRSS53, VLDLR, BNIP3L, BNIP3, P4HA1, SLC2A1, NDRG1, CDK18, BHLHE40, ANG, ANKRD37, DDIT4, ALDOC, ZNF395, MXI1, SLC2A3, PPFIA4, VEGFA, GBE1
